Paper: PMC4849867
Source: Rummagene, which extracts columns of genes from supplementary tables. Genes are given as human symbols even where the study used another organism, and not in the table's order.

Column: v1.xml-Table_1-Gene
Genes (9): MDGA2 TLR3 STN1 ATP11A FAM13A DSP TERT IL1RN CXCL8

Column: v1.xml-Table_2-Gene
Genes (7): ABCA3 TINF2 DKC1 SFTPC TERT RTEL1 SFTPA2
